Source: Rummagene, which extracts columns of genes from supplementary tables. Genes are given as human symbols even where the study used another organism, and not in the table's order.

Genes (5): CCNL1, HIF1A, JAG1, TAF9B, NLK
Column: main.nxml-Table_1-RNA

Paper: PMC10826727
